Gene lists read by software from the paper's tables and supplementary files (Rummagene). Names were converted to human gene symbols, whatever the organism studied; row order is not kept.

Genes (7): CFI FYCO1 IFIH1 IFNGR1 LY75 NLRP3 SIGLEC1
Column: mmc1.pdf-0-Gene; mmc7.pdf-8-Gene

Genes (55): ABO ACE2 ADAM10 ADAM17 AP3B1 CASP1 CASP8 CCL2 CCL20 CCL3 CCR1 CCR2 CCR3 CCR9 CD46 CDH18 CFB CFD CFH CFI CTSB CTSL CXCL1 CXCL10 CXCL3 CXCL8 CXCR6 DDX1 FURIN FYCO1 IFIH1 IFITM3 IFNAR1 IFNAR2 IFNGR1 IL10RB IL1B LY75 LZTFL1 MBL2 MYD88 NLRP3 RIGI RIPK1 RIPK3 SIGLEC1 SLC6A20 TBK1 TLR3 TLR4 TLR7 TMPRSS2 TNF TNFRSF13B XCR1
Column: mmc2.xlsx-Main-Table_S1_Overview_of_genes_included_in_targeted_resequencing_and_quality_parameters_Genes_rows_in_gray_were_excluded_during_quality_control_QC_coverage_50

Genes (6): ADAM17 CCR3 CXCL8 IFIH1 LY75-CD302 RIGI
Column: mmc2.xlsx-Main-Unnamed_1

Genes (54): ABO ACE2 ADAM10 ADAM17 AP3B1 CASP1 CASP8 CCL2 CCL20 CCR1 CCR2 CCR3 CCR9 CD46 CDH18 CFB CFD CFH CFI CTSB CTSL CXCL1 CXCL10 CXCL3 CXCL8 CXCR6 DDX1 FURIN FYCO1 IFIH1 IFITM3 IFNAR1 IFNAR2 IFNGR1 IL10RB IL1B LY75 LZTFL1 MBL2 MYD88 NLRP3 RIGI RIPK1 RIPK3 SIGLEC1 SLC6A20 TBK1 TLR3 TLR4 TLR7 TMPRSS2 TNF TNFRSF13B XCR1
Column: mmc2.xlsx-Main-Unnamed_2

Genes (40): ABO ACE2 ADAM17 AP3B1 CASP1 CASP8 CCL2 CCR1 CCR2 CCR3 CCR9 CD46 CFB CFH CFI CTSB CTSL CXCR6 DDX1 FURIN FYCO1 IFIH1 IFNAR2 IFNGR1 IL10RB LY75 MBL2 NLRP3 RIGI RIPK1 RIPK3 SIGLEC1 SLC6A20 TBK1 TLR3 TLR4 TLR7 TMPRSS2 TNFRSF13B XCR1
Column: mmc4.xlsx-single_variants_p_lt_0_05-Unnamed_4

Paper: PMC11320601
